Paper: PMC7048870
Gene lists read by software from the paper's tables and supplementary files (Rummagene). Names were converted to human gene symbols, whatever the organism studied; row order is not kept.

Column: 41598_2020_Article_60634.nxml--gene; 41598_2020_Article_60634.nxml--Gene
Caption: RNA isolation from CL tissue and reverse transcription to cDNA was performed as previously described**4**  Sequences of PCR primersSOD1SOD2CATPXDNPRDX6TXNTXNRD2GPX4GSTPGLRX3
Genes (10): GSTP1 PRDX6 SOD2 GPX4 TXN SOD1 GLRX3 PXDN CAT TXNRD2

Column: 41598_2020_Article_60634.nxml--Gene_name
Caption: RNA isolation from CL tissue and reverse transcription to cDNA was performed as previously described**4**  Sequences of PCR primersSOD1SOD2CATPXDNPRDX6TXNTXNRD2GPX4GSTPGLRX3
Genes (11): GPX4 PXDN IL1A CAT SOD1 TXNRD2 GSTP1 PRDX6 SOD2 TXN GLRX3
